Paper: PMC9482502
Gene lists read by software from the paper's tables and supplementary files (Rummagene). Names were converted to human gene symbols, whatever the organism studied; row order is not kept.

Column: JOPH2022-9835524.nxml--Gene
Caption: levels of housekeeping gene GAPDH. The primer sequences used for RT-qPCR are shown in **Table 1**  The primer sequence for PCR amplificationVEGFAPECAM1ACTA2MKI67CDH5CD68TLR4GAPDH
Genes (8): CD68, GAPDH, ACTA2, PECAM1, TLR4, MKI67, CDH5, VEGFA
